Source: Rummagene, which extracts columns of genes from supplementary tables. Genes are given as human symbols even where the study used another organism, and not in the table's order.

Genes (14): MIF CXCL1 CCL1 IL17A IL4 SERPINE1 IL13 CCL5 CXCL12 CD40LG CCL2 CXCL10 IL5 ICAM1
Column: v1.xml-Table_2-Cytokine

Genes (8): IL10 IL2 TREM1 IL27 IL18 IL6 IL6R CXCL11
Column: v1.xml-Table_3-Cytokine

Paper: PMC6664432
